Gene lists read by software from the paper's tables and supplementary files (Rummagene). Names were converted to human gene symbols, whatever the organism studied; row order is not kept.

Genes (40): ARID5B, ARSJ, BHLHE41, BMP7, BPIFB1, CA12, CEACAM6, COL12A1, COLEC12, CRABP2, GLB1L2, GOLM1, GPNMB, GPX2, LGALS1, LMO3, LPIN2, MAN1A1, METTL4, MGP, MYL12A, NDC80, NRCAM, PADI3, PGR, PNMT, PPP1R1B, PTGES, PTPRM, RET, SERPINB5, SMPD1, SOCS2, SSPN, STRA6, SULF2, TGFBI, TRPA1, TSPAN1, TYMS
Column: 41389_2024_531_MOESM1_ESM.pdf-2-Gene_Symbol

Genes (44): APOO, CDH5, CEACAM5, COL6A1, CRIP1, CX3CL1, CYP4F12, DTX4, ELF5, EMP1, ERP27, FLRT3, FRK, GRPR, GUCY1A2, HMGN5, HPGD, IRX4, LIN7A, LPAR5, MAL, MAMLD1, MMD, MUC1, MYL12B, NCCRP1, NFIB, NPNT, NPY1R, OSR2, PARM1, PLXDC2, PPARG, PRPS2, RUNX2, S100A4, SCCPDH, SLIT3, ST6GAL1, STS, TAF9B, TBX2, TMEM62, UBR1
Column: 41389_2024_531_MOESM1_ESM.pdf-3-FAM127C

Genes (45): ABCC3, ANKH, ANO1, ANXA1, ANXA6, AREG, BCOR, CCNJL, CXCL8, DHRS2, EFNA3, ENOSF1, EPB41L1, ESR1, FAM20C, FSTL5, GABBR2, GALNT14, GDF15, GRB10, HMGB3, KDELR3, MID1IP1, NPR3, NRK, NRP1, PLA2G2A, PLBD1, PRDX4, PRRG4, PTPRG, RAB15, RASSF2, RBBP7, REEP1, RNF145, RPGR, SHISA6, SORBS2, SOX11, SYTL5, TFF1, TMPRSS4, TMSB4X, TNFRSF21
Column: 41389_2024_531_MOESM1_ESM.pdf-4-TIMP1

Genes (42): ABLIM1, ADGRG6, ANOS1, CAMLG, CCDC170, COBLL1, CTPS2, CYP1B1, CYP4F3, DUSP6, ELL2, FAIM2, GNAL, IFT22, IGSF3, IL17RE, IQSEC1, LGALS3, LRIG1, LRP8, MEST, NABP1, PDGFA, PDK4, PEMT, PER3, PLXNA3, PRR14, RBPMS, SASH1, SATB1, SELENOP, SIRPA, SLC16A2, SLC9A6, TACC3, TIMP2, TRIM31, TXNDC15, UGDH, UPK1A, XK
Column: 41389_2024_531_MOESM1_ESM.pdf-5-SIAE

Genes (43): ACOT9, AHNAK, AMOTL1, ANKRD30B, AR, ARHGAP23, BMPR1B, C1QBP, CEACAM1, DENND2D, EIF1AX, ENOX2, EPDR1, FUT8, HS6ST3, ID1, JUND, KCNQ5, KLF9, LAMA3, LIPA, LYPD1, MED13L, MSI1, MT1G, MYEOV, NKRF, PKIB, PTPRK, S100A6, SLC35E2B, SLC40A1, SLIRP, SLPI, STAG2, TET3, TMX1, TNC, TNFAIP2, TP53INP1, TSPAN12, UNC13B, XYLT1
Column: 41389_2024_531_MOESM1_ESM.pdf-12-SAR1B

Genes (43): ADAMTS17, ALDH2, ATG4A, BARX2, CFLAR, CYBRD1, DAB2IP, DSG2, ERO1A, FAM234B, FBXO36, FRMPD3, GOLGA3, GREB1, HCCS, HYCC2, IKBKG, KIAA0513, KYNU, LAMTOR4, LRIG1, MDC1, MFF, MTMR1, PLA2G2F, PLEK2, PRLR, RTRAF, RUNDC3B, S100P, SLC25A4, SLC35E2B, ST6GAL2, SYNPO2L, TACSTD2, TGIF2, TSTD1, USP54, UST, YES1, ZHX2, ZNF486, ZNF503
Column: 41389_2024_531_MOESM1_ESM.pdf-13-NONO

Genes (45): ADD1, ADPRM, AGPAT5, ARHGAP21, ARHGDIB, ARPC1B, BDKRB2, CLOCK, EVL, FKBP5, FOXO4, GCNT2, GDPD1, GRAMD4, GSTM3, HOXB13, ITGB5, ITPKB, JKAMP, LGALS3BP, LIMK2, LOXL1, LSM1, MACC1, MED11, NAPG, NFIA, PLEKHF2, PMPCB, PRDM4, PROM2, RLIM, SERTAD4, SGK1, SLC6A8, SLC7A2, SOS1, SPOP, SRI, SWAP70, TCN1, TMSB4Y, TNFRSF12A, UPRT, VPS37B
Column: 41389_2024_531_MOESM1_ESM.pdf-14-MOSPD2

Genes (46): ACOT7, AGO2, ATP11C, BCL9, BNIP3L, C5AR2, CDX2, CHD4, CLEC7A, CMTM1, CPNE3, CXCR4, CYFIP2, DCLK1, DNAJC22, ECH1, EMB, EMC6, EPHA4, EPHB2, F5, GLS2, IQCK, ITGAE, KLHDC2, LMO7, MEGF9, MEIS2, MRPS23, NDUFB1, PSMA6, RAB9A, RAPH1, RIPOR1, RORA, RPL26, SEPTIN3, SYDE2, TBX3, THBS1, TJP1, TMPRSS3, TRIL, TVP23B, USP18, ZNF597
Column: 41389_2024_531_MOESM1_ESM.pdf-17-FFAR4

Genes (43): ABCC5, ADA, ARPC1A, BRINP2, CAPN8, CCDC149, CLCA2, CLDN7, CLSTN2, CREB3L4, CUL4B, DHRS13, DMD, DOCK11, FGF13, FYCO1, GFUS, IDS, IFT25, KAT6B, KNL1, LXN, MAP3K13, MICAL2, MYORG, NRIP1, NSD2, NUMA1, PCTP, PIR, POF1B, PTCHD1, RBM11, RPS6KA3, SACK1A, SLC38A12, SOCS4, TMC5, TRPS1, YAP1, ZNF318, ZNF704, ZNRF3
Column: 41389_2024_531_MOESM1_ESM.pdf-18-VPS37C

Genes (42): ADM, AGMAT, AGR2, ATP5PF, ATP7A, BDKRB1, BMPR2, BTG2, C1orf198, CADPS2, CCDC88C, CTDSP2, CYP2S1, EHMT1, EPS8, FAM111A, FOXN3, GRAMD2A, ID2, KCNIP3, LGALS9, LRIG1, LRRCC1, MAGED1, MT1X, NDUFA2, NDUFV2, NHS, NPAS2, NUPR1, PRPS1, PTPRN2, RND3, SEMA3E, SERPINB9, SLC16A1, SLC39A14, SPRY4, STK35, TBC1D14, UQCRFS1, VPS72
Column: 41389_2024_531_MOESM1_ESM.pdf-19-CDH7

Genes (40): AADAT, ALDH4A1, ARHGAP42, AS3MT, BZW2, CHM, CMBL, CXCL16, EIF2S3, FAM89B, GAMT, GGT1, GRIK3, H3C2, HIPK3, ID3, IL6R, ISYNA1, KMO, MFN2, MGA, MT1A, NR1D2, NR2C2, NSUN7, PIK3C2B, PITPNC1, RAP1GAP, RNF24, SDC2, SEMA5A, SLC35E1, SMPDL3A, TBC1D20, TMEM14B, TSPEAR, UPF1, ZBTB10, ZNF646, ZXDC
Column: 41389_2024_531_MOESM1_ESM.pdf-20-RFC1

Genes (42): ABHD2, BMAL2, BTC, CAPRIN1, CHD6, CILK1, CNIH1, DNPH1, EHF, FKBP3, GBF1, GRM4, HOXB9, LRP10, MAGI1, MCUB, MDN1, ME2, NEIL1, PAM, PDHA1, PTPN13, PUF60, QKI, RHOBTB2, SBF2, SNX9, SRPX, STMN3, TAB3, TBC1D5, THAP12, TMCO4, TMEM150C, TMEM64, TMTC1, TRAF3IP2, USP11, VTI1B, WEE1, WLS, ZMIZ2
Column: 41389_2024_531_MOESM1_ESM.pdf-21-PHLDA1

Genes (45): ABCA1, ALDH1A1, ARHGAP42, BRCC3, C19orf33, CALU, CASZ1, CD99, CMC2, CTNND2, DCAF4, DNAJC10, EBPL, FERMT1, GALK2, GNL2, GOLIM4, HIP1R, IL1R1, KIF21A, LARGE2, LRSAM1, MAGED2, MBNL3, NEK6, PLPBP, PPP2R5E, PRDM10, PRPSAP2, PSMA3, RNF144A, RPS27L, SGCE, SHISA9, ST3GAL5, TCF7L1, TEAD1, TMEM54, TMLHE, TSPAN6, TULP4, VAV2, ZHX1, ZNF512, ZNF626
Column: 41389_2024_531_MOESM1_ESM.pdf-22-FRYL

Genes (27): ADGRF1, ALG1L2, ARFGEF3, BTF3, CD47, CD99, CDKN3, CYB561A3, EEA1, FBXO32, FHIP2A, GLCCI1, HSBP1, LCORL, MRPL44, NOCT, PRRC2C, R3HDM2, SDC4, SERTAD4, SQLE, STC1, STEAP3, TVP23C-CDRT4, UBLCP1, WDR6, XRN1
Column: 41389_2024_531_MOESM1_ESM.pdf-23-TUBB3_MC1R

Genes (38): AHR, ARHGEF12, ARSG, BRCA1, CGNL1, CHURC1, CUEDC1, DPYSL3, DUSP1, FOXP1, GPR137B, H4C1, HS6ST1, HSPB8, ITPRIPL2, JPH1, KCNS3, MKX, NAT1, NKAIN1, NMB, NOAZFP, NUBP1, PBRM1, PEA15, PITPNA, RERE, RPL17-C18orf32, RPS15A, SELENBP1, SLC35B4, SMO, SPTY2D1, TGIF1, THOC2, TMEM116, UBR5, ZHX3
Column: 41389_2024_531_MOESM1_ESM.pdf-24-ENC1

Genes (45): AKR1B10, AKR1B15, ARFGAP2, ATP5MF, ATRNL1, CDK11B, COPS8, CTTNBP2, CZIB, DHRS7, EDARADD, FHIP1B, FMR1, GTF2H1, H4C3, HIPK2, HSD17B7, IQANK1, MED12, MIEN1, MIMS1, MOCOS, MVK, MXRA7, NCOA2, NDUFA3, PCBP3, POP1, PPP2R2C, PRPF19, RAI14, RBPMS2, S100A10, S100A11, SEL1L, SERPINE2, SETD1A, STAP2, STX8, TADA2B, TESK2, TEX30, TRIM2, WASF1, ZBTB7B
Column: 41389_2024_531_MOESM1_ESM.pdf-25-DPYSL2

Genes (43): ACOXL, ARID1A, BOLA3, CYB5A, DUSP16, EIF4EBP2, FUNDC2, FZD6, GET1, GJB5, HELZ, INHBB, INPP4B, JDP2, JMY, KIF4A, KIFC1, LDB1, LPAR6, MAGI3, MRPS33, MT1M, NSDHL, OLFM2, OSBP2, PATJ, PBX3, PIGA, PLLP, POMGNT1, PPIL4, PRKCH, PRSS22, PTPN21, RIPK4, RMDN1, SCP2, SGPP1, SLC38A6, SLC46A1, TRAPPC2, TRIM26, UBE2D2
Column: 41389_2024_531_MOESM1_ESM.pdf-26-SMARCC1

Genes (40): AACS, BUD23, CEACAM7, CEMIP2, CLEC2D, CTSH, CTSZ, HS3ST3B1, KMT2C, LOXL4, LRRC37A3, MDFIC, MRPS15, MT1F, MYB, MYO19, NHERF2, OGT, PHF6, PNPLA4, PPP1R9B, PRUNE1, RAB5C, RBPJ, RFTN1, RPL21, SIK2, SLC29A3, SLC41A2, TAB2, TFPI2, TINAGL1, TMCC1, TMEM168, TOM1L2, UPF3B, UQCRQ, ZBTB2, ZBTB33, ZSCAN31
Column: 41389_2024_531_MOESM1_ESM.pdf-27-TAF5L

Genes (34): ABCC4, ACACA, ACTR10, APAF1, CHP1, CISH, CRACD, ETV5, GMEB1, HDAC11, HIGD2A, KCNH2, KLF5, KLHL18, KLHL28, LSM14B, MAGT1, MICA, NAT10, OXA1L, PDK3, RASGRF1, RPS26, SAMTOR, SEC16A, SRCIN1, SYPL1, THOC3, TRAPPC1, TSPAN3, TSPYL4, TUSC3, UQCRH, ZNF106
Column: 41389_2024_531_MOESM1_ESM.pdf-32-TXLNG

Genes (36): ARHGEF38, ATP5MC1, BCAS1, BCL2L11, BEND7, CPPED1, CSRP2, DCAF16, DLX3, EIF4G3, GK, GRHL2, GRINA, LYNX1, NEXMIF, PDE10A, PI4KA, PITX1, PKIA, PPIC, PPL, PTPRJ, PTTG2, RANGRF, REST, SFSWAP, SH3KBP1, SLBP, TCF20, TENM4, THOC3, TM2D2, TSLIG3B, UGT8, YRDC, ZNF853
Column: 41389_2024_531_MOESM1_ESM.pdf-33-NRXN3

Genes (40): ASB1, CAMK2N1, CAP2, CMTM3, DCAKD, DHRS1, DIDO1, DNMT3B, DSP, DYRK4, EIF3A, FHIP1A, GALNT12, GAS7, GJB2, GLRX5, H2BC13, H4C15, HOXC13, LAMP2, LATS1, LHX1, MAP2K7, MED28, NALF2, OTUD7B, PAQR7, PFKP, POLE4, PWWP2A, RGSL1, SH3BP4, SLC9A7, SNX24, STIM2, STK39, TRAK2, TRPM7, TSLIG1, TUBA4A
Column: 41389_2024_531_MOESM1_ESM.pdf-34-MCOLN3

Genes (41): ADORA2A, ASMTL, ATAD2, BAG6, BUB1B, CAMK2D, CNIH2, COG7, CPEB3, CPT2, DCTN6, DUSP16, EPHA2, GFRA2, H4C4, HLA-F, HSF1, INPP5D, KAT6B, NBR1, NHSL1, NPEPL1, OSCP1, PLA2R1, PPM1L, PTK2, RPE, SDR16C5, SEC11A, SEC23A, SEMA4C, SERAC1, SLC25A6, SMG9, SUGP2, THRB, TNFRSF10A, WDR76, YTHDC1, ZFYVE19, ZNHIT1
Column: 41389_2024_531_MOESM1_ESM.pdf-35-ASMTL

Genes (45): AKR1C1, ATG7, ATRX, CA5B, CAPN1, CDH23, CHID1, CHML, CLK2, COMMD10, DDHD2, DLL1, DUSP16, EFHD1, FAM50A, GRPEL2, GUK1, INCENP, LEPROTL1, MICU2, MNAT1, MTO1, NDUFA10, PAX6, PCP4, PGK1, PHLPP2, POGK, PPARGC1A, RERG, RPAP1, SAV1, SMIM11, SNRK, SUN1, TFCP2, TOP2A, TP53INP2, UBA6, UROD, VDAC3, VIM, YBX3, ZFP36L2, ZNF74
Column: 41389_2024_531_MOESM1_ESM.pdf-36-LCOR

Genes (41): ADGRV1, AGTPBP1, ANTXR1, AP4S1, BACC1, BUD31, CENPF, COPB1, COX11, EGR3, ELOF1, EPHA1, FEM1B, FMOD, FOSL2, FOXK2, FREM2, GAL3ST2, GMPPB, GOLM2, GPANK1, GSTO2, HARS1, LRRC41, MAPRE2, METTL22, NISCH, OFD1, ORAI2, PARP16, RAB31, RAPGEF5, RARG, RPL36AL, SDC3, SETDB1, SH3BP2, SLC12A2, SLC12A4, THOC1, ZNF821
Column: 41389_2024_531_MOESM1_ESM.pdf-37-HSPB1

Genes (42): ANO8, ATF3, ATP5PO, BIN1, BMP3, BTAF1, CAPS, CAST, CBFA2T2, DACH1, FAM117B, FNBP1L, FRMD6, H4C3, HCAR1, HCFC1, IL13RA1, JUP, KAT6B, KAZN, MAN2B2, MAP1LC3A, MT1H, NADK, NEDD4L, NUP160, PDS5A, PFDN4, PIP5K1C, RABGEF1, RIN2, SLC25A16, SLC7A5, SLK, SLU7, SPNS2, SREBF2, SUSD3, SYCP2, TFDP2, ZNF672, ZNF785
Column: 41389_2024_531_MOESM1_ESM.pdf-38-TNNI3K

Genes (42): ADCY1, ASAP3, ATP2A3, C5orf34, CDC25B, DHX33, ESCO1, ETHE1, GFRA1, GSE1, HACD3, IDH1, IFT54, KDSR, KLHL24, KPNA2, LACTB2, LYST, MARCKSL1, MED18, MTR, MYEOV, PIK3C2A, PIM2, SECISBP2L, SHISA2, SLC25A6, TMEM50B, TRAF3, TRAPPC3, TWSG1, TXNDC17, UNC119, XIAP, ZC3H12C, ZER1, ZNF280C, ZNF518A, ZNF623, ZNF629, ZNF689, ZNF718
Column: 41389_2024_531_MOESM1_ESM.pdf-39-ZNF250

Genes (44): ADAM9, ANKRD36, BRPF3, BRWD3, C2CD4A, CACUL1, CD82, CREG1, CRK, CRYZ, CYTH3, DLG3, DVL3, EFNA1, EFR3A, EGLN1, EPN3, FAIM, GPR160, H1-2, H2AC13, H4C12, KAT6B, KIF15, MRPL22, NDUFA11, PADI1, PALLD, PAQR5, PBX2, PCBP4, PDHB, PGBD2, PHF20L1, RCN2, RFX3, RNASET2, RREB1, SKP1, SMIM11, SOX12, TAFA5, TBC1D8B, TBL1X
Column: 41389_2024_531_MOESM1_ESM.pdf-40-RFFL

Genes (41): ACOT13, CDCP1, CLIC3, DDIT4, DHRS4, ELK4, ERMAP, ETNK2, HIGD1A, HPS4, HTT, KLF4, KLK6, LPAR3, LTA4H, MARK1, MSL3, MVD, NLGN4X, NRP2, PARVB, PI4K2A, PKP1, PPP1R37, PRAG1, PSMB3, PUM2, RBM14, RNF149, RPH3AL, RPS14, RTL8C, SEPSECS, SLC25A38, TLE4, TMPO, TNS3, ZNF280D, ZNF382, ZNF384, ZNF488
Column: 41389_2024_531_MOESM1_ESM.pdf-41-ACPP

Genes (46): APOD, ARID1B, ARL14EP, BCL7A, CAPZA2, CCNE2, CD24, CFAP298, CHCHD3, CLIP1, CLUL1, ENY2, F8A3, FBRS, GPS2, H1-5, HP1BP3, IFT74, IRF2BPL, LSM10, MEX3B, MRPL20, MTSS1, NADK2, NCAPD2, NFRKB, NKX3-1, NNT, OCLN, OSTF1, PHACTR2, POGLUT3, PSME1, RANGAP1, RNASEL, SNX6, TFPI, TMEM144, TMEM243, TPBG, TRAFD1, TSPAN31, UQCRHL, VDAC2, ZBTB14, ZMIZ1
Column: 41389_2024_531_MOESM1_ESM.pdf-42-BAIAP2

Genes (46): ASPM, ATP6V0A4, BAHD1, BOD1L1, C5orf15, CACHD1, CCDC122, CCNG1, COMMD6, CREBBP, CXCL1, DAZAP1, DENND1B, F8A2, FAM86B1, FERMT2, FGFR3, GALNT7, GANC, GLS, GPSM2, GRK3, GTF3C3, H2AC11, HS3ST3A1, MICOS10, MSL1, NBPF19, PAK2, PBDC1, PMEPA1, PSMB6, PSMC3, PSMG2, RPS26, SLC25A30, SLC2A10, SLC2A6, SLF2, SRSF8, TMEM131, TMEM9B, UBE2E2, WTAP, ZBED4, ZMYM1
Column: 41389_2024_531_MOESM1_ESM.pdf-43-VTA1

Genes (42): AGAP4, ANAPC16, ANKRD26, APBA2, ARHGAP1, ARID3B, ARL3, ATP6V1C1, CBX4, CD81, CXCL12, DLD, DRAM1, ERLIN1, F8A1, GATAD2B, H2AC8, H4C14, IPMK, LRRC31, LSM8, MAGOH, MAP7D3, MPV17L, NBPF11, NDUFA10, NUDT6, PARD6G, PRDM11, PRKCSH, PSCA, QPRT, SH3PXD2A, SPG11, TNIK, TRMT5, UBE2B, UBE3A, UTP11, XTBD1, ZBTB8A, ZNF415
Column: 41389_2024_531_MOESM1_ESM.pdf-44-APOBEC3C

Genes (44): ADCY3, BLOC1S1, CACNB1, CACNB4, CAST, CDC42EP1, CNNM3, EIF4G1, ETV1, FN3K, GBP3, HCN2, HIBADH, IER3IP1, KANSL1, KANSL1L, KAT8, KCTD3, KRT4, MARCHF9, MBNL1, MMAB, MORC2, NCOA5, NDRG1, PLPPR2, PPM1K, PPP1R35, RGPD3, RPL21, SERPINB1, SH3RF1, SORT1, SPRY1, STRN, TCTN1, TMEM229B, TMEM33, TMOD3, TP53I11, UGCG, VPS39, ZFPM2, ZNF141
Column: 41389_2024_531_MOESM1_ESM.pdf-45-FXYD5

Genes (40): ANXA2, AZIN1, BET1, BORCS5, CDK19, CELF1, DTNA, FKBP15, GTPBP6, H2AC4, HS6ST2, IFT172, KIF15, KMT2A, MCRIP1, MGST2, MINDY2, MKI67, MRPL39, MRPL4, NBEAL1, NIN, OLFM1, RPAIN, SEPTIN6, SFR1, SPATS2L, SSBP1, ST3GAL4, STXBP5, SYNDIG1, TBC1D16, TIAL1, TIGAR, TRIM68, UVSSA, WASHC5, YIPF5, ZBTB7A, ZC3H3
Column: 41389_2024_531_MOESM1_ESM.pdf-46-GRHL1

Genes (36): ARFGEF1, ARL6IP6, B3GALNT2, CACFD1, CASK, CBX2, CENPB, CHCHD2, CHST3, CTSB, CYTH2, DNMBP, EPCAM, FAM169A, GEMIN5, GHR, GNPNAT1, GTF3C4, H1-2, H3C10, HIC2, INPPL1, MAN1B1, NDUFB11, PNPO, RAB3B, RGL2, RHOT1, RNF19B, SIDT2, SNRNP48, TBCA, TCF19, TIMM17B, ZNF394, ZNF721
Column: 41389_2024_531_MOESM1_ESM.pdf-47-KCTD15

Genes (41): APEH, B4GALNT2, BACE1, BTF3L4, CERS4, CISD2, CRYL1, CTPS2, CYB5R3, DHRS7B, DNAJC14, EIF3K, ELP5, EMD, EPB41L4B, GET4, GZF1, H3C3, HOXB7, JADE2, KLHDC3, MRPL51, NAXE, NDUFAF3, NQO1, NSMCE4A, P3H4, PGAM5, PPP2R3A, PPP3CA, PSMB5, RHOBTB3, RWDD2B, SFMBT2, STK38L, STYX, TMEM147, TNFAIP8, UXT, ZNF365, ZSWIM6
Column: 41389_2024_531_MOESM1_ESM.pdf-54-BCAM

Genes (42): AGAP5, AMOTL1, ARAP2, ATIC, ATP1B1, CNKSR3, COG4, CRACR2B, CYB5R1, DBI, DOCK5, DSE, DUSP16, ECPAS, EEIG2, ENAH, H2BC14, H4C8, IFRD1, MAPK8IP2, MYH9, NBPF1, NBPF10, NKAP, PORCN, PROSER1, RBM3, RPS17, RTKN2, SERTAD4, SHROOM2, SNX12, SPOCK1, STAT3, SUN2, TRNT1, TTC19, VAV3, ZBTB37, ZBTB45, ZDHHC23, ZNF696
Column: 41389_2024_531_MOESM1_ESM.pdf-55-SLC6A14

Genes (44): ARF4, ATP5F1D, B4GALT4, C17orf58, C8orf33, CAV2, CDON, CEBPA, CERT1, CIBAR1, CYSTM1, GLIS2, GSK3B, IGF2BP3, IL1RAP, JAG1, KBTBD4, LCMT2, LIMD1, LIPA, METTL5, MRAS, NR1D1, PABIR3, PDCD6, PTCH1, RAB12, RDH11, RTF1, SOD2, SOWAHC, ST6GALNAC6, SYT12, TAPT1, TCF25, TEAD4, TEF, TFAP2A, TMEM106A, TNFRSF18, UBE2V2, UNC5B, WDR44, ZNF618
Column: 41389_2024_531_MOESM1_ESM.pdf-56-KRT81

Genes (45): ARL6IP5, ARSK, ASH2L, CAMSAP1, CAPN13, CD9, CNOT7, CTR9, FOXA1, FUZ, GATA4, GGA1, GLI3, HDGF, HDHD5, IGF2R, IGFBP5, ILK, ITPRIP, LDAF1, LIPH, ME1, NDUFAF2, NXPH3, PFN1, PI4K2B, PIK3C2G, PRELID2, PXK, RBM14-RBM4, SAMHD1, SAT2, SF3B1, SIX1, SLITRK6, STAMBPL1, TMED9, TMEM25, TMEM63B, TMEM87A, TMEM97, TSPYL2, UBXN8, UPK3B, WDR89
Column: 41389_2024_531_MOESM1_ESM.pdf-61-ARHGAP39

Genes (43): ADAMTS1, ANKRD22, BCL2L14, BIRC3, CCDC7, CDK5, CHAC2, CHCHD10, CLDN12, CNTRL, DHODH, DTNB, FILIP1L, FOXO6, GASK1B, HADHB, HINT1, HIVEP2, INTS4, KIAA0232, KIF1B, KLHL27, LNX2, MBNL2, MYCBP2, NDRG4, PPIL1, PRKACB, RIOK3, RPL35, SESTD1, SLCO4C1, SOHLH2, SPA17, TES, TFRC, TIMM22, TRAF6, TTBK2, VPS13C, YEATS2, ZGRF1, ZNF91
Column: 41389_2024_531_MOESM1_ESM.pdf-62-CNTN1

Genes (40): ALOX15B, ARMC5, ARMC9, CEP152, CMPK1, CPNE4, EXOSC1, FAM199X, FANCG, FTO, GLCE, GLYR1, GMFB, HDAC5, IAH1, IER3, IL17RD, IVNS1ABP, LRIG3, MCPH1, MMS22L, MSH2, NAAA, NCAPH2, NDUFA10, NDUFB10, PARS2, PDZD2, PTRHD1, RNF128, RNF139, ROBO1, SP100, SPCS1, SPRYD7, TLCD1, TMEM185A, TMEM47, ZFX, ZNF16
Column: 41389_2024_531_MOESM1_ESM.pdf-63-VDAC1

Genes (43): ADAMTS19, ADCY5, ALKBH2, APBB2, ASS1, BCKDHB, CAV1, CCNG2, CERS5, COMMD9, CRKL, CXCL17, DEMA1, DERL2, DPYSL5, FGD3, FUT2, GABARAPL2, GPC6, HMBOX1, HYCC1, KIF15, MANSC1, MECOM, NNMT, PGAP1, PLEKHA5, PRKAA2, PUDP, RASSF5, RBM7, RNF38, SCD5, SEPTIN10, SMIM19, SRF, TENT5C, TFB2M, TMEM14C, TMEM182, USF3, ZNF711, ZNF878
Column: 41389_2024_531_MOESM1_ESM.pdf-64-B3GALNT1

Genes (42): AKAP3, AKR1A1, ANKRD13A, ARHGAP1, ATPAF1, BHLHE40, C20orf96, CCNQ, CDK2AP1, CREBZF, CTSV, DHRS9, DMAC2L, DYRK1B, EPN3, FBLN1, FBP1, HMGCS1, HMGCS2, HOXA13, INPP5D, IRS2, ITGA2B, MDM4, MOXD1, MYO5A, NAV2, NT5E, PBXIP1, PLCB4, PRKG1, PRNP, PSMD9, REEP6, RIN2, RTL8A, SCD, SP8, SPTBN1, TMEM154, TRIP11, UBL4A
Column: 41389_2024_531_MOESM1_ESM.pdf-69-BPIFA2

Genes (40): AKR1C3, AMN1, ANTXR2, ARG2, ARV1, BASP1, BMP4, CBLN2, CDCA5, CEP135, CLDN8, CLGN, CST4, DDIT3, DGKZ, DKK1, E2F8, ELOB, FAM131B, GNAZ, IFT20, KCNK15, KCNK5, KITLG, KLHL21, OAS1, PCDHB4, PCK2, PDE4D, PEG10, PLSCR3, SCARA3, SOX9, SPSB4, TIMP3, TMEM178B, TMSB10, TRAP1, VTCN1, ZMAT1
Column: 41389_2024_531_MOESM1_ESM.pdf-70-FGF12

Genes (29): BHLHE41, BPIFB1, CA12, CEACAM6, COL12A1, COLEC12, CYP4F12, CYP4F3, FLRT3, GPX2, GRPR, IL1RN, LAMA3, LGALS1, LMO3, METTL4, NABP1, OLFML3, PADI3, PPP1R1B, PTGES, PTPRM, SCCPDH, SERPINB5, SOCS2, SPRR3, SSPN, STRA6, SULF2
Column: 41389_2024_531_MOESM1_ESM.pdf-72-Gene_Symbol

Genes (30): ABCC3, ARHGAP23, ARSJ, CEACAM5, CRABP2, CYP1B1, DENND2D, DPYSL5, EMP1, ENOSF1, GDF15, HPGD, LIN7A, LPIN2, MAL, MAN1A1, MGP, MYL12A, MYPN, NCCRP1, NDC80, PPARG, RARRES1, RET, S100A9, SLPI, SQLE, TFPI2, TRIM31, TYMS
Column: 41389_2024_531_MOESM1_ESM.pdf-73-TSPAN1

Genes (31): ADGRF1, AKR1B15, ANXA6, ANXA9, BMP7, CDH5, CNN3, DTX4, EPB41L1, ERP27, FRK, GALNT14, LGALS3, LOXL1, LPAR5, MAMLD1, MSI1, MYL12B, PLA2G2F, RTL8B, S100A4, SDC2, SERPINB4, SIAE, SMPD1, SOX11, ST6GAL1, STS, TAF9B, TBX2, TMEM62
Column: 41389_2024_531_MOESM1_ESM.pdf-74-NRP2

Genes (30): AKR1B10, ARHGAP26, COL6A1, CYP1A1, DHRS2, DIO2, DUSP16, GAL3ST2, GLB1L2, GOLM1, HMGB3, IGFBP3, ITGB6, KLF5, MUC1, NRCAM, NRP1, PTCHD1, RAB15, SCD, SLIT3, SORBS2, TCF7L1, TFF1, TIMP1, TMEM139, TMEM150C, TRIM29, UPK1A, XYLT1
Column: 41389_2024_531_MOESM1_ESM.pdf-75-OSMR

Genes (30): AADAT, ANKH, ANO1, ANXA1, ATXN1, BCOR, CAPN13, CCNJL, DUSP16, ESR1, FAM20C, GBP3, GSDMA, GUCY1A2, HCAR1, KCNK15, LAMTOR4, LRIG1, NAPG, NFIB, NSUN7, OSR2, PARM1, PTGIS, REEP1, RNF145, SERPINB3, SLC9A6, SYTL5, USP14
Column: 41389_2024_531_MOESM1_ESM.pdf-76-NTN4

Genes (30): ADGRG6, AZGP1, CTSH, CYP4F2, DSG2, GCSH, GRB10, GSTK1, IGSF3, KRT10, KYNU, LRIG1, LRRC26, MMD, NPNT, PLA2G2A, PLBD1, PLEKHG4B, PSCA, SASH1, SLC16A2, SLC29A3, SLC37A2, TACSTD2, TEAD2, TGFBI, TNFSF15, TRPS1, YES1, ZNF486
Column: 41389_2024_531_MOESM1_ESM.pdf-77-CRIP1

Genes (28): ACSL1, ARID5B, ARPC1B, CAPN8, CNIH2, EFNA3, FGFR4, H4C1, HOXB13, HSPB8, IRX4, KCNQ5, LGALS3BP, LRP8, MID1IP1, MVK, MYEOV, MYOF, PCDH1, PHLDA1, PNMT, S100P, SERTAD4, SHISA6, TGIF1, TGIF2, TNFRSF21, TTYH3
Column: 41389_2024_531_MOESM1_ESM.pdf-78-KIDINS220

Genes (26): ARHGAP21, ATP11C, C19orf33, CCDC170, CDH23, CYBRD1, DNAJC22, DUSP16, EFHD1, ELF5, GJB5, GRAMD2A, HMGN5, ID1, LRIG1, MAP1B, MEIS2, NAT1, NEK6, NONO, NPAS2, NRIP1, PRPS2, PRR14, SLC12A2, ZNF597
Column: 41389_2024_531_MOESM1_ESM.pdf-79-RUNX2

Genes (29): AP1S2, B2M, BDKRB2, CD47, CLCA2, FAM234B, FKBP5, H2AC4, H3C2, ID3, LURAP1L, LXN, LYPD1, MICAL2, MTMR1, MYB, PI3, PRRG4, RHOBTB2, RNF144A, SERTAD4, SH3BP5, SLC16A5, SRCAP, TMPRSS4, TRPA1, UNC5B, ZBTB10, ZHX2
Column: 41389_2024_531_MOESM1_ESM.pdf-80-IGFBP5

Genes (29): ANOS1, BTG2, CGNL1, CIBAR1, CRACD, CREB3L4, CYFIP2, DBN1, DHRS9, DUSP6, EDARADD, FGF13, FOXO4, FUT8, GABBR2, GDPD3, ID2, IFT22, KCNK5, MOSPD2, PTPRG, RBM11, S100A14, SEMA5A, SEPTIN3, SRPX2, TNFAIP2, WEE1, XK
Column: 41389_2024_531_MOESM1_ESM.pdf-81-HTR1D

Genes (28): ADD3, ARFIP2, BCL11A, CEACAM1, CHST15, CTTNBP2, CX3CL1, FAM86B2, FBXO36, FMOD, FOXP1, FSTL5, GCSH, HSD17B7, IL17RE, MAPRE2, METTL22, MGAT4A, POFUT3, SATB1, SIRPA, SPOP, SREBF2, TFCP2, TIMP2, USP18, WDR76, ZNF248
Column: 41389_2024_531_MOESM1_ESM.pdf-82-MCM4

Genes (28): ADA, ALPP, ATP2A3, BORCS5, CUL4B, DHCR7, FAM86B1, INPP4B, NHERF2, NRK, PDK4, PLEKHF2, PNPLA4, PRDX4, QPRT, RARG, RNF40, RORA, RUNDC3B, SCNN1B, SLC7A2, SRI, STING1, TMSB4X, TP53BP2, TSTD1, UBR1, USP54
Column: 41389_2024_531_MOESM1_ESM.pdf-86-SLC12A1_1

Genes (30): ALDH1A3, BUD23, C5AR2, CADM1, CLN8, DLX1, ELL2, EVL, GDPD1, GRIK3, HEXB, ITGB5, ITPKB, JUND, LIMK2, MDC1, NKRF, NOCT, NRXN3, NT5C2, PROM2, S100A8, SLC16A10, SLC25A37, TNC, TSPEAR, UTRN, ZBTB14, ZNF488, ZNF672
Column: 41389_2024_531_MOESM1_ESM.pdf-87-ABCG2

Genes (30): ABHD3, ADGRF4, ARHGDIB, BDKRB1, CD36, CD55, EMB, ERN1, FAM131B, FAR2, FRMPD3, GMEB1, H1-2, H4C15, HCCS, MFGE8, PDGFA, PITPNC1, PLA2R1, PSTPIP2, RHOBTB3, SERTAD4, SWAP70, TES, THAP12, THOC1, TNFRSF12A, TRIL, TSPAN12, UNC13B
Column: 41389_2024_531_MOESM1_ESM.pdf-88-DUSP16

Genes (30): AGTPBP1, ANKRD29, APOO, AR, ATP6V1B1, B3GNT5, CFLAR, CPE, DOCK5, DOK6, DRAM1, EPHA1, FADS2, FUNDC2, GLCCI1, GMPPB, HIP1R, ISOC1, KRT4, MNMIP1, NLGN4X, PALLD, RBPMS, S100A6, S100A7, STEAP3, TGFA, TMEM109, UST, VPS37C
Column: 41389_2024_531_MOESM1_ESM.pdf-89-AHRR_PDCD6

Genes (27): AREG, BMPR1B, BMPR2, CAMLG, CD109, CEMIP2, CXCL17, DCAF6, EEF2KMT, GNAL, GOLGA3, H1-5, HS3ST3B1, KAZN, KIF4A, KLK6, LAMC2, MVD, POF1B, RASSF2, SH3RF1, SLIRP, SMARCC1, SPRY4, TMPRSS3, VTI1B, WASF1
Column: 41389_2024_531_MOESM1_ESM.pdf-90-CCDC149

Genes (23): ACOT11, ANKRD12, ANTXR1, C1orf198, CMTM1, HOXC13, HYCC2, IFT25, ISYNA1, KCNS3, LMX1B, MMAB, NDUFV2, NR6A1, PAPSS2, PARP12, PCTP, PRLR, RPGR, STAMBPL1, SYNPO2L, UHRF1, ZNF626
Column: 41389_2024_531_MOESM1_ESM.pdf-91-FABP5

Genes (28): AGMAT, ATAD2, CCNE2, EPDR1, FBXL19, GRAMD1B, H4C14, INSIG1, NDRG1, NPY1R, OVOL2, PADI1, PC, PLXNA3, RNASET2, SAR1B, SLC40A1, STAT6, STK39, TAB3, TMSB10, TP53INP1, TSLIG1, UBA6, UPK1B, UPRT, VGLL1, ZNF704
Column: 41389_2024_531_MOESM1_ESM.pdf-92-GAS2L3

Genes (30): AFDN, AGPAT5, CCN5, EIF2S3, F5, FAM111B, FURIN, FXYD5, FYB1, GBF1, GLS2, H2AC8, HERC3, ITGA3, MEST, MEX3B, NOL4L, NT5DC3, PARD6G, PBRM1, PKIA, PSMA6, PTTG1, RANGAP1, RBPMS2, SERPINB8, TMEM54, WLS, ZNF358, ZNF853
Column: 41389_2024_531_MOESM1_ESM.pdf-93-CAMK2D

Genes (29): ACACA, APAF1, APOBEC3F, BRCA1, BRCC3, CCDC88C, CLSTN2, CYP4B1, DUSP1, EPHA2, FJX1, FZD6, H3C3, IFRD1, KIAA0513, MKX, MYEOV, PLEKHA2, PUF60, RAI14, RASGRF1, RERG, RNF19B, SCLT1, SLC38A6, SNRNP48, TJP1, ULK1, ZMAT4
Column: 41389_2024_531_MOESM1_ESM.pdf-94-LCN2

Genes (23): ACBD7, ADM, AGPS, BASP1, CCNB2, CDCA7L, CILK1, CTPS2, DLG3, EFNA1, EXT1, HMGCR, HMGCS1, IQCK, LMO7, MAP3K13, PITX1, PKP1, RGL3, SACK1A, SH3TC2, TAF5L, TMPO
Column: 41389_2024_531_MOESM1_ESM.pdf-95-LIPA

Genes (24): AHNAK, BIRC3, CTNND2, CYTH3, FAM89B, GJB2, LRRC41, MAGI1, MRPS23, NHSL1, NSDHL, OLFM2, PPM1K, RAB12, REST, RNF130, SCD5, SEMA4A, SLC25A23, SMS, SNX24, STC1, STK38L, WASHC5
Column: 41389_2024_531_MOESM1_ESM.pdf-96-TXLNG

Genes (28): CAP2, DGKA, ERO1A, FAIM2, H3C1, H4C4, HOXC9, HSBP1L1, IDS, IER3, IL1RAP, MAP2K7, MTO1, NELFCD, PEA15, PGR, PHF19, PKIB, RBBP7, SLC12A3, SLC41A2, SRCIN1, STAG2, TENM4, TMTC1, USP13, VPS72, ZIC5
Column: 41389_2024_531_MOESM1_ESM.pdf-97-KLHL15

Genes (21): ABCC4, AKR1C1, ALDH2, B4GALT4, CXCL8, CYB561A3, CYP4F11, CYP4F8, DDIT3, GSTO2, NCOA5, NDUFA3, NR2C2, PHLPP2, SEPTIN6, SYNJ2, TBC1D3D, TNNI3K, TUSC3, UGDH, VIM
Column: 41389_2024_531_MOESM1_ESM.pdf-98-PSMC6

Genes (27): ACP6, AKR1C3, BPIFA2, CCDC122, FAM174A, FAXDC2, GPSM2, HS3ST3A1, MSI2, NMB, PTPRK, SAMTOR, SMIM14, SPECC1, STMN3, TCP11L2, TMC5, TMEM182, TRAPPC2, TSPAN9, TUBA4A, UBLCP1, UBR5, UQCRH, ZHX1, ZMYM3, ZNF382
Column: 41389_2024_531_MOESM1_ESM.pdf-99-CBX6

Genes (29): ACSS1, ARHGEF3, ATG4A, CDC42EP3, CHD3, CLDN8, CORO1A, CPNE3, FGD5, FRRS1, GEMIN5, H3C10, HACD3, IQSEC1, MAGI3, MCM5, OAS1, OVOL1, PBX3, PCBP4, PDCD2L, PRPF19, RBM14, ST3GAL4, TFDP2, TMEM205, TP53INP2, ZNF106, ZNF197
Column: 41389_2024_531_MOESM1_ESM.pdf-100-VPS37B

Genes (30): AP1G2, ATOX1, CAPRIN1, CENATAC, CLDN12, CTR9, DNAJC10, FAM117B, GNB4, GRM4, H2BC13, H2BC14, HDAC11, HS6ST3, IGFBP2, IL6R, KIFC1, KTI12, LNPK, LPCAT1, LSS, MFN2, PHF6, RLIM, SNX9, SOCS4, SOHLH2, TAB2, TPCN1, UQCRQ
Column: 41389_2024_531_MOESM1_ESM.pdf-101-C14orf166

Genes (29): ACAT2, ARFGAP2, ATP5PF, BUB1B, CAMK2N1, CDC25B, CEACAM7, CISD3, CISH, COPB1, GPR137B, IRS1, KLF9, KNL1, MPC2, NDUFA2, NIPAL2, NUP160, PDLIM1, PER3, PGK1, PRPS1, SELENBP1, SLC35B4, SOS1, TTLL7, UPF1, UPP1, ZNF878
Column: 41389_2024_531_MOESM1_ESM.pdf-102-CACNB3

Genes (28): BIN1, EBPL, FAM178B, FERMT1, FILIP1L, GOLIM4, HSPB1, JADE2, KLHDC2, MCM2, MICAL2, NREP, PAM, PARP1, PDZD2, PRSS22, RALGPS1, RAP1GAP, RNF149, SH3KBP1, TBC1D3E, TMEM14B, TMEM69, TMX1, VAPA, WDCP, YBX3, ZNF821
Column: 41389_2024_531_MOESM1_ESM.pdf-103-TMEM161B

Genes (29): ABCA12, ABCC11, AGO2, ARHGAP19, ARL14EP, ATP5MF, BARX2, BNIP3L, BTC, CMC2, DAB2IP, EHMT1, H2BC17, JPH1, KAT6B, KRT80, RPS6KA3, RUNX1, SAMD9, SLC1A3, SLIT1, SYTL2, TACC3, TBC1D3E, TMEM185A, TMEM209, TRPS1, TSPAN31, ZBTB33
Column: 41389_2024_531_MOESM1_ESM.pdf-104-RMI1

Genes (30): ACLY, ADCY3, BCAR3, CCDC169, CCND2, DENND4A, ENTPD1, ETS2, FZD3, GALK2, H2AC15, HIPK3, JADE3, JDP2, KCNIP3, KCTD9, MCOLN3, MCRIP1, MYCN, NBEAL1, PDK3, PIR, POP1, PPL, RNF185, STK35, TGFB3, TMSB15A, TULP3, WDR6
Column: 41389_2024_531_MOESM1_ESM.pdf-105-ACOT9

Genes (27): ALG1L2, AQP3, ATP5PD, BAHD1, BCAS1, CDC42BPA, CTSZ, CUEDC1, ECH1, FNBP1L, HIRIP3, KANSL1L, MDFIC, MTHFD1L, NINJ1, PBDC1, PTPRN2, SEC61A2, SFR1, SULT1A3, TBC1D3G, TMSB4Y, TOP2A, VAV2, VAV3, ZGRF1, ZNF689
Column: 41389_2024_531_MOESM1_ESM.pdf-106-NCAPH

Genes (30): ANXA2, CCDC77, CEBPZOS, COX11, DNMBP, FABP5, FAM111A, FAM168B, FOXA1, GFRA2, GGT1, H2AC11, HLTF, IMPA2, KAT6B, LYZ, MAB21L3, MAP4K4, MCM6, ME1, NCMAP, RBPJ, RNF128, SLC9A8, SPTY2D1, ST3GAL5, ST6GAL2, SUSD6, TMEM45B, ZNF646
Column: 41389_2024_531_MOESM1_ESM.pdf-107-SGPP1

Genes (30): ARID1A, BACE1, BCL7A, CAPG, CST1, CSTA, DOCK11, EIF1AX, FBXO32, FMR1, FOXN3, GANC, H1-3, H4C3, HSBP1, MME, MOCOS, MRPS33, PLCB4, PNLIPRP3, POLE4, PPP1R35, RABGEF1, SBF2, SLC16A1, SLC29A1, TMEM147, TMLHE, TRIM68, ZNF623
Column: 41389_2024_531_MOESM1_ESM.pdf-108-CCRL2

Paper: PMC11297914 (part 1 of 3)
